Paper: PMC10008129
Source: Rummagene, which extracts columns of genes from supplementary tables. Genes are given as human symbols even where the study used another organism, and not in the table's order.

Column: 500_2023_Article_7928.pdf-2-Table_3
Genes (5): F3, ATP5PF, F2, F5, F7

Column: 500_2023_Article_7928.pdf-3-Table_3
Genes (5): F11, F8, F10, F9, F12
